Paper: PMC10936096
Gene lists read by software from the paper's tables and supplementary files (Rummagene). Names were converted to human gene symbols, whatever the organism studied; row order is not kept.

Column: 12891_2024_Article_7341.nxml-Table_1-Gene_name
Genes (7): BGLAP BMP2 GDF5 INHBA RGMA SMAD2 ULBP1
